Paper: PMC9866444
Source: Rummagene, which extracts columns of genes from supplementary tables. Genes are given as human symbols even where the study used another organism, and not in the table's order.

Column: jcm-12-00654.nxml--Characteristics
Caption: univariate Cox regression analysis led to the selection of nine DE-MR-BCRGs for LASSO analysis (**Table 1**)  Top 9 DE-MR-BCRGs by univariate Cox regression analysisAPOECDK1CPT1BCXCL8CYP27A1DNAH8EME2FOXH1KIF5AMTFR2PAH
Genes (11): APOE, CDK1, CPT1B, CXCL8, CYP27A1, DNAH8, EME2, FOXH1, KIF5A, MTFR2, PAH
